Source: Rummagene, which extracts columns of genes from supplementary tables. Genes are given as human symbols even where the study used another organism, and not in the table's order.

Genes (46): ADAR AHR ALDOC ARF4 AXL B2M C1QA CCL24 CD38 CDH5 COL5A1 CRLF1 CSF1 CXCL16 DLC1 EIF2AK2 EPHB2 IL6 ITGAX LAMA4 LIMK1 LOX MDM2 MINK1 MIXL1 MMP14 MYLK NFKBIE NOD1 NR4A1 PECAM1 PIP5K1A PTGER4 S1PR1 SEMA4C SGK1 SH3RF1 SMAD6 SNAI1 SORBS3 SOX12 TGIF1 TP53 TRAF5 TRIM26 ZFP36L1
Column: pgen.1009478.s007.docx-0-Protein
Caption: 2B. Importantly, several genes characterized by the ‘additive effect’ encode tumor suppressors or oncogenes (**S7 Table**)  Tumor suppressors and oncogenes included in the list of the 223 genes characterized by the ‘additive effect’ (see Fig 2A).(DOCX)  Click here for additional data file

Genes (6): B4GALNT3 GPR37 LRIG1 NKAPL NRARP PRDM16
Column: pgen.1009478.s008.docx-0-Protein
Caption: also among the 21 genes requiring IKAROS to be properly stimulated upon NOTCH induction (**S8 Table**)  Tumor suppressors and oncogenes included in the list of the 21 genes characterized by the ‘desensitize effect’ (see Fig 2B).(DOCX)  Click here for additional data file

Paper: PMC8026084
